Paper: PMC11530135
Gene lists read by software from the paper's tables and supplementary files (Rummagene). Names were converted to human gene symbols, whatever the organism studied; row order is not kept.

Column: jciinsight-9-178645-s124.pdf-1-NDUFS2
Genes (7): NDUFV2, NDUFS3, PPA2, NDUFS6, PNPT1, NDUFV1, NDUFS8

Column: jciinsight-9-178645-s124.pdf-2-STPG2_CD151
Genes (59): CCND1, TUBB2A, LMOD1, SMARCA1, C11orf98, CHMP4A, HMMR, TOX, TSPO, NDUFS7, ACTA1, EIF4E2, ATP6V1G1, APLP2, VMA22, DNAH5, CRYAB, DES, MICOS13, SRXN1, RNF126, TAGLN, ZC3HAV1L, PLCB4, CNBP, YIPF4, RAB33B, ALX1, TMED9, ABHD16A, CENPF, CHCHD4, NEU1, LSM7, NECAP1, C6orf120, ACOT13, CROCC, ACTA2, NECTIN3, MLF2, DSC1, TRIAP1, NCAM1, PALM2AKAP2, FRY, POSTN, H2AC4, SEC62, HMGN1, CNN1, SSR3, MGST1, HSPB7, GNG5, MYH14, IGFBP3, ABRACL, RAPGEF2

Column: jciinsight-9-178645-s124.pdf-2-PRSS3_PTGIS
Genes (68): CTHRC1, RPS27, TCF25, CRABP1, NME1, PTGS1, PSG5, SS18, COXFA4, CTSC, MTCL1, COX6C, PKM, RAB13, GPX4, NDUFS6, CWC15, SELENBP1, PTX3, COX7A2L, HSPA2, MYPN, SNRPG, CDH13, MRPL3, PPP1CC, CD47, TWSG1, COL15A1, PDGFRA, CDC42EP2, NFIA, SBF1, MRPL4, NDUFA5, TUBA1A, CD109, UBE2D2, NDUFS8, DNMBP, NDUFA12, COX7A2, USP24, PLEKHO2, NDUFV2, SLC75A1, MOXD1, NDUFS4, COX6B1, STAT5A, APC2, PCBP2, PIGT, EGFR, MORF4L1, GBP2, APOB, NDUFV1, MSRA, DCN, NDUFB4, COLEC12, RRAGA, NDUFA9, SYDE1, TTN, MRPL23, NDUFS1

Column: jciinsight-9-178645-s126.xlsx-Data_File_1-Unnamed_7
Genes (46): MRPL44, NDUFC2, NDUFAF3, FOXRED1, TRMU, NDUFV2, NDUFA13, PNPT1, TK2, LRPPRC, NDUFB7, TMEM126B, MPV17, TRMT5, ACAD9, NSUN3, NDUFS3, NDUFS6, SPG7, NDUFAF2, KARS1, COX15, RNASEH1, NDUFS8, COX10, SCO2, PUS1, NARS2, PPA2, LONP1, NDUFS1, FARS2, MTRFR, SUCLA2, NDUFA9, QRSL1, WARS2, SURF1, COA5, DARS2, PET100, NDUFS2, HTRA2, SERAC1, NDUFV1, MRPS22

Column: jciinsight-9-178645-s130.xlsx-Blad1-Supplemental_Data_File_6_Peptide_Sequences_selected_for_Targeted_PRM_Proteomic_analysis; jciinsight-9-178645-s132.xlsx-Fig_5A-Protein; jciinsight-9-178645-s132.xlsx-Fig_5A-name
Genes (7): GPX4, MORF4L1, TMED9, MSRA, MOXD1, CNBP, GABPA

Column: jciinsight-9-178645-s132.xlsx-Fig_1B-Unnamed_0
Genes (49): SUCLA2, POLRMT, NDUFS2, PET100, RNASEH1, MRPL44, NDUFC2, TK2, TRMT5, QRSL1, NDUFA13, NDUFS3, FOXRED1, PUS1, NDUFV2, SCO2, NARS2, COA5, LRPPRC, TMEM126B, NDUFAF2, NDUFB7, DARS2, COX20, LONP1, NSUN3, NDUFS6, NDUFA9, MPV17, NDUFS1, NDUFV1, MTRFR, SERAC1, MRPS23, HTRA2, PPA2, KARS1, TRMU, FARS2, SURF1, COX10, MRPS22, SPG7, ACAD9, WARS2, NDUFAF3, COX15, NDUFS8, PNPT1

Column: jciinsight-9-178645-s132.xlsx-Fig_3G-Protein_Name
Genes (66): LMOD1, MOXD1, BRWD1, MRPL4, NDUFS1, RBMS1, CHCHD4, LACTB2, ACE, COX6B1, CENPF, CNBP, NDUFS8, MORF4L1, COX6A1, EHD2, RPL10, SRXN1, C6orf120, CRYAB, SEC62, NDUFA9, TMED9, MGST1, ACTA1, NDUFS4, CRABP1, EIF4E2, ACTA2, C11orf98, GNG5, GABPA, MYH14, MXRA5, HSPB7, ACOT13, DNMBP, RNF126, PLCB4, LSM7, NDUFS7, PDGFRA, CREB1, CHMP4A, MSRA, HDAC1, NEU1, NDUFV2, NDUFV1, SBF1, SLC75A1, MLF2, NDUFA12, SYPL1, MICOS13, MT-CO2, COX6C, SMARCA1, MTCL1, TAGLN, COXFA4, GPX4, PLEKHO2, CTSC, MRPS17, TCF25

Column: jciinsight-9-178645-s132.xlsx-Fig_3H-Unnamed_0
Genes (5): GPX4, TMED9, MORF4L1, MOXD1, MSRA

Column: jciinsight-9-178645-s132.xlsx-Fig_4E-Protein_Name
Genes (28): NDUFS1, NDUFA13, NDUFV2, NDUFB7, NDUFA8, MT-ND1, NDUFA10, NDUFS4, NDUFB1, NDUFS6, NDUFAF2, NDUFB8, NUBPL, NDUFS2, NDUFA6, NDUFB9, NDUFA5, NDUFV1, NDUFB10, NDUFAB1, NDUFA12, NDUFS5, NDUFB4, NDUFC2, NDUFS3, NDUFA7, NDUFV3, NDUFA2

Column: jciinsight-9-178645-s132.xlsx-Fig_4G-Protein_Name
Genes (57): GPX1, CD47, RELA, DPP4, IFI35, SHPK, FADD, PDGFRA, RAC2, TGFB1, PTGIS, CTSC, RABGEF1, PSPC1, GPX4, NRP1, C1QBP, FYN, MYD88, STAT2, PDCD4, PYCARD, TRADD, PCBP2, CASP12, PARP14, IFI16, HMGB2, WNT5A, DAGLB, CADM1, CARD16, IL6ST, TMSB4X, MOSPD2, CTNNA2, TRIM21, ITGA2, TBK1, NMI, CD9, ITCH, ABAT, BRD4, EMILIN1, ANO6, SAMHD1, PDGFRB, TRIM5, CDH13, SMAD3, PUM1, IFIT1, CD109, ACE, DTX3L, NOP53

Column: jciinsight-9-178645-s132.xlsx-Fig_4H-Protein_Name
Genes (6): CYP1B1, PTGS1, GPX4, GPX1, PTGIS, AKR1C3

Column: jciinsight-9-178645-s132.xlsx-Fig_4I-Protein_Name
Genes (10): ARSA, ASAH1, SMPD1, HEXB, ARSB, NEU1, HEXA, PSAP, GM2A, GLA

Column: jciinsight-9-178645-s132.xlsx-Fig_4J-Protein_Name
Genes (28): GEMIN5, SNRPD3, NCBP2, PHAX, DDX20, SNRPG, SNRPE, SNRPD1, NUP43, SMN1, NUP153, NUP35, NUP98, NUP155, NUP62, NUP88, NUP160, SNRPB, SNRPF, NUP188, AAAS, TPR, SNRPD2, NUP50, NUP133, NUP205, NUP85, WDR77

Column: jciinsight-9-178645-s132.xlsx-Fig_4K-Protein_Name
Genes (24): SLC25A4, TIMM8A, SLC25A6, TIMM9, HSPA9, SLC25A12, CS, ACO2, COA4, TIMM50, MTX2, GRPEL1, MTX1, ATP5F1B, VDAC1, HSPD1, CHCHD4, SAMM50, COA6, TIMM44, TOMM5, CHCHD2, PITRM1, TOMM22

Column: jciinsight-9-178645-s132.xlsx-Fig_5E-Signame
Genes (155): LRRC15, APAF1, STPG2, ANKRD28, RPS4Y1, MCM7, IFITM2, CTHRC1, KDM1A, ACTA2, ANKRD17, CD109, CRIP1, RWDD1, MRPS22, MRPS7, BPGM, VAV2, RHOC, TGM2, UBE2D2, MRPS18B, GSTM1, COG7, NDUFB8, SERPINB2, FMN2, COX17, LIMCH1, IGFBP3, DHX8, DNAJC9, DNM1, CALD1, ATPAF1, SMARCE1, PNKP, H2AC4, DHCR24, PTMS, TSPO, GPX4, WDR70, ANO6, SEC61B, LSM7, UBE2G2, EPB41L1, TMEM205, LMO7, NQO1, CPSF2, RDH10, ANKLE2, ARPIN, MTCL1, PLCD3, CNN1, ACE, DES, NDUFA12, LMOD1, GNG5, MSTO1, SLC38A2, BAZ1B, VCAN, NEGR1, MCM3, DCN, FCHO2, MCM4, HNRNPA3, MPZL1, MRPS17, PRCC, TMEM258, RPL39, CREG1, NDUFA7, SNRPG, STAG1, TUBB2A, RPS27, SMC4, PLP2, WAC, PIGT, MGST1, HMGCS1, SMN1, SUMO2, NCBP2, SMARCD2, TENM3, MRPL4, CRYAB, DHRS4, RAB3A, SMC2, CRABP1, HLA-A, PRSS3, MOCS2, COXFA4, GMPR2, PKIG, DAP3, GBP2, CDK1, C11orf68, TPM1, THOC3, C1orf198, MCM5, HMGN1, MT-CO1, UBQLN3, RAD21, LMAN2L, MRPS9, NCAPG, MCM2, LIMS1, LARP4B, TAGLN, MCM6, PDGFRA, CDC42EP4, DTD1, MRPS23, COX6C, CYBRD1, FADS2, MME, SYNPO2, PUM1, PPWD1, H3-3A, B3GLCT, DUSP12, ATP5MK, ENY2, KRT18, TOMM6, CD151, DHRS3, MRPS35, ITGA8, NELFE, TPD52L1, ILKAP, CDK13, TMEM115, HDAC1

Column: jciinsight-9-178645-s132.xlsx-Fig_5F-Mrpname
Genes (62): DHX30, MRPL53, MRPL39, MRPS17, MRPL20, MRPL40, GADD45GIP1, MRPS22, MRPL9, MRPL48, MRPL15, MRPS9, MRPL24, MRPL23, MRPS6, MRPL47, MRPL18, MRPL51, MRPL27, MRPL55, MRPS28, DAP3, MRPL21, MRPS27, MRPL52, MRPL13, MRPS34, MRPS30, CHCHD1, GRSF1, MRPL28, MRPL19, MRPS18B, MRPL44, MRPL1, MRPL43, MRPS35, MRPS25, MRPL3, MRPL14, MRPL41, MRPS18A, MRPS23, MRPL50, MRPS31, MRPL17, MRPS5, MRPL37, MRPL4, MRPL38, PTCD3, MRPL45, MRPS7, MRPL46, MRPL54, MRPL22, MRPL32, MRPL11, MRPS16, KGD4, MRPL16, MRPL49

Column: jciinsight-9-178645-s132.xlsx-Sup_Fig_1A-Protein
Genes (34): LONP1, WARS2, NDUFC2, ACAD9, NARS2, NDUFS2, TK2, SURF1, NDUFB7, UROD, SCO2, NDUFV2, NDUFS8, NDUFAF2, NDUFS6, NDUFV1, PNPT1, LRPPRC, KARS1, NDUFA9, MRPS22, NDUFS1, TRMT5, SUCLA2, NDUFA13, MPV17, MRPL44, PUS1, COX20, HTRA2, MRPS23, DARS2, NDUFS3, PPA2

Column: jciinsight-9-178645-s132.xlsx-Sup_Fig_1B-Protein
Genes (35): SPG7, WARS2, SURF1, KARS1, SCO2, PPA2, NDUFC2, LRPPRC, TRMT5, NDUFS6, DARS2, NDUFS2, COX20, NDUFAF2, UROD, PNPT1, NARS2, HTRA2, NDUFS3, NDUFS1, NDUFV2, LONP1, MPV17, NDUFB7, MRPS22, NDUFS8, TK2, NDUFV1, SUCLA2, MRPL44, ACAD9, NDUFA13, NDUFA9, MRPS23, PUS1

Column: jciinsight-9-178645-s132.xlsx-Sup_Fig_2-Protein_Name
Genes (166): CWC15, DCN, CTHRC1, RAB13, CREB1, PDGFRA, CDC42EP2, CD109, GABPA, RRAGA, COX7A2L, CHCHD4, ACOT13, NCAM1, ACE, DPP4, PPP1CC, EGFR, TRIAP1, TAGLN, CROCC, PLEKHO2, VMA22, CTSC, NECTIN3, MORF4L1, ILF3, POSTN, NDUFS6, CRABP1, TTN, GEMIN5, EIF4E2, IGFBP3, ABHD16A, MTCL1, PKM, C11orf98, NDUFV1, SS18, COLEC12, SELENBP1, APC2, NEU1, FRY, NECAP1, GBP2, PPL, COXFA4, CENPF, RBMS1, PTGS1, MT-CO1, RNF126, SRXN1, APLP2, H2AC4, LMOD1, EHD2, SSR3, RAB33B, LACTB2, TWSG1, PIGT, ZC3HAV1L, DES, COX7A2, MLF2, MXRA5, YTHDC2, TCF25, CHMP4A, MRPL23, ORMDL3, SBF1, BRWD1, PALM2AKAP2, SERPINE2, YIPF4, NDUFB4, PIK3CA, SF3B5, NDUFS7, NDUFS4, NDUFS8, HLA-A, VKORC1L1, ABRACL, MOXD1, TSPO, PCBP2, COL15A1, COX6B1, COX6A1, NDUFA12, DDX10, APOB, PTRHD1, NDUFV2, TMED9, STAT5A, CD47, COX6C, PTGIS, MSRA, RPS27, DSC1, ACTA2, NDUFA9, PYCR3, MRPS17, LSM7, UBE2D2, SEC62, PLCB4, UBE2A, CCND1, SMARCA1, NDUFA5, GPX4, HSPA2, CHLSN, C6orf120, GNG5, SYDE1, CD151, MT-CO2, TOX, PTX3, NDUFS1, ACTA1, CRYAB, ALX1, PSG5, PRSS3, RAPGEF2, MRPL4, DNAH5, SYPL1, NFIA, DNMBP, MRPL3, STPG2, CNN1, HMMR, HSPG2, TUBB2A, MYH14, HDAC1, ATP6V1G1, FABP3, CDH13, MGST1, LAMP2, ITGA2, TUBA1A, MYPN, CNBP, SNRPG, SLC75A1, MRGPRF, NME1, HMGN1, MICOS13, HSPB7, USP24

Column: jciinsight-9-178645-s132.xlsx-Sup_Fig_3A-Signame
Genes (124): BPGM, JUND, RAPGEF2, MTCH1, COL15A1, VAMP5, FRY, FAM234A, SIGMAR1, FAM162A, CROCC, SLC9D1, DCN, NEXN, DNAJC2, SLC25A18, NME1, TOMM20, NDUFS7, PLCD3, MGST1, MOXD1, PDGFRA, CNN1, GNG5, RABEPK, ABLIM1, AKAP11, LMO7, ABRACL, RPRD1A, CLPB, MORF4L1, RRM2, NECAP1, DHX57, HSPB7, TEX264, MYH14, RPL39, ACE, CENPF, RAB33B, EEF1D, COL4A1, CRIP1, SS18, CD151, TRAM1, PNPLA8, DHX8, COX7A2, IFITM2, COL2A1, LDAH, COA4, CD109, RUFY2, ATL2, SEC61B, TUBB2A, RPS27, LACTB, ARL2BP, TRIM4, SMARCA1, KIFC1, NUDT2, ARHGEF11, DSC1, TRIM5, UBE2L6, CDC42EP2, PALM2AKAP2, BRCC3, ASCC2, PDCD4, HTRA2, PPP1CC, POSTN, PTGIS, HSPA12A, CHMP4A, VAV2, CFDP1, TPMT, ANO6, COX7A2L, RAB13, PTX3, RPS4Y1, ZC3H7A, CREB1, DNPH1, DNAAF10, GABPA, HMGCS1, SEMA7A, CUL9, MICOS13, SUFU, NOC3L, CALD1, CEMIP, CTSC, SBF1, ELOVL1, PAXX, SPATA31H1, PCBP2, IRF3, EBP, HSPB8, DPP4, CAV2, CD2BP2, RRAGA, ATP5MF, TCF25, MRPL3, COL6A2, OSTC, MTCL1, H3C15

Column: jciinsight-9-178645-s132.xlsx-Sup_Fig_3B-protname
Genes (17): LACTB, PMPCB, PITRM1, PMPCA, IDE, NLN, ATAD1, CLPP, CLPX, YME1L1, CASP3, CLPB, LAP3, XPNPEP3, LONP1, AFG3L2, HTRA2

Column: jciinsight-9-178645-s132.xlsx-Sup_Fig_3D-Signame
Genes (97): TOX, SLC38A2, ABHD16A, TPM4, LRRC15, CD151, ABRACL, WDR70, GABPA, APC2, RNF126, NDUFS4, ANKMY2, ARPIN, APAF1, CAST, THG1L, RAB33B, SERPINB2, PLSCR3, MORF4L1, PRSS3, PRNP, SS18, VAMP5, CTSK, CTNNA2, PKM, PPP4C, TSC2, MLF2, HSPB8, KIFC1, PIGK, IFT74, MTCL1, CDIPT, PYCR3, H1-4, COX7A2, MRPL4, SURF6, UBE2D2, CUL9, IL5RA, BRWD1, TXN2, RAPGEF2, C5orf22, OTUD7B, LMOD1, DHX8, SGCE, ZC3HAV1L, PTTG1IP, SMN1, TRIM2, DHX57, MYH14, GAA, MYL6, ITM2B, MRPL24, TRIM5, CDH13, UTP25, RAP2B, EIF1AD, VKORC1L1, SBF1, GSTM1, RPL39, TST, LSM5, GID8, SCAF11, MGST1, EIF4E2, PRR14L, LMO7, NOP10, MRPL52, CLPB, MIB1, NECAP1, IDUA, TCEAL3, INTS7, CENPF, CALD1, PTGIS, SERBP1, SMARCA1, MOXD1, FBXO33, BPGM, NDUFB7

Column: jciinsight-9-178645-s132.xlsx-Sup_Fig_3E-Mcdname; jciinsight-9-178645-s132.xlsx-Sup_Fig_3H-Mcdname
Genes (109): MRPL13, MRPL48, MRPS27, CARS2, MRPS18A, EXOG, AARS2, MRPS22, GADD45GIP1, MRPL19, YARS2, MRPL27, EARS2, MRPS5, LIG3, MRRF, PTCD3, MRPS35, MRPL53, MRPL46, ENDOG, TRMT10C, TFAM, FASTKD4, MRPL24, IARS2, TRMT1, MRPL16, MRPL4, TARS1, SARS2, APEX1, GARS1, MRPL55, MRPL50, PDE12, MRPL15, MRPL37, TUFM, MRPL1, QTRT1, MRPS23, MRPS6, MRPS31, MRPL21, MRPS16, MRPS18B, MRPL38, MRPL47, MRPL3, MRPS7, MRPL44, THG1L, MRPL23, TRMT5, MRPS9, PNPT1, ATAD3A, MRPL28, KGD4, MRPS17, MRPS28, MRPL22, DARS2, MRPL40, MRPL54, MRPL43, HSD17B10, CHCHD1, DHX30, POLDIP2, LACTB2, TRNT1, KARS1, REXO2, YRDC, GRSF1, MRPL18, MRPL52, SSBP1, PPA2, MRPL11, EXD2, MRPL14, MRPS30, NSUN2, MRPL41, DAP3, SLIRP, MRPL32, RARS2, MRPL9, LRPPRC, MRPL49, MRPL17, MRPL51, MRPL20, ATAD3B, PUS1, TFB2M, GFM1, MRPL39, MRPL45, MRPS25, MYG1, TSFM, NARS2, MRPS34, ELAC2

Column: jciinsight-9-178645-s132.xlsx-Sup_Fig_3G-Signame
Genes (107): CASP12, PCBP2, COX17, TM9SF1, CDIPT, HLA-A, ICMT, BABAM1, HNRNPA3, DDX3Y, ATP5ME, TOMM20, TRIM5, MME, GCAT, GNPAT, ACSS2, BTAF1, MYH14, NDUFS7, NOC3L, CAST, DHX57, APC2, RAP2B, CELF2, RAB33B, LIMS1, UBE2L6, H3-3A, NQO1, LEO1, PTGIS, CRIP1, EIF4E2, CPSF2, PKIG, ABRACL, HTT, PPP1R11, VPS18, GSTM1, RPL39, RRAD, TTN, FOXP1, LSM5, SF3B6, CDH13, COX7A2, SMN1, COX16, ATP5MF, GABPA, MORF4L1, H1-1, EMC8, KIFC1, PTER, EPM2AIP1, TMEM165, NEDD1, CHCHD4, MRPL52, PRIM2, MSRA, GID8, CEP290, BTN2A1, IPO11, DNPH1, ZC3HAV1L, LPCAT2, C6orf120, SSR3, TUBB2A, DIAPH2, HEMK2, CFDP1, SNX17, PRSS3, MXRA5, PKM, MYL6, SEMA7A, XAB2, SCOC, RAPGEF2, TXN2, PLCD3, VKORC1L1, NECAP1, OTUD7B, SF3B5, RFC4, RPS4Y1, MICOS13, MGST1, CD109, ANKMY2, CAVIN2, GGACT, TSPO, TRIM4, VAMP5, DES, ABHD16A

Column: jciinsight-9-178645-s132.xlsx-Sup_Fig_3J-Signame
Genes (132): DERL2, CRIP1, LSM1, PRNP, HSPG2, PLA2G4A, CWC15, STAT5A, DNAH5, OTUD7B, PPP2R1B, SDSL, UBE2D2, FAM168B, LMO7, VTI1A, ATP5ME, HNRNPA1, PUDP, JUN, MYH14, SEC61B, H2AC4, LACTB2, CDH13, HABP2, TNPO3, MORF4L1, PTMA, TSPO, TMED3, MPZL1, IGFBP3, ISG15, SYNPO2, GABPA, PTER, BRWD1, AP1S2, ESF1, COX7A2L, SSR3, DHRS3, MRPS9, CTSK, TTN, PIP4K2A, MGST1, STEAP3, CDA, KDSR, PLP2, MYPN, TMEM258, ACADSB, TPM1, NUCKS1, EBP, ALDH1A3, DES, LSM14A, SGSH, APOB, PTMS, HYOU1, CYP1B1, COX20, H1-4, CLTCL1, EXOSC6, HMMR, HNRNPK, COXFA4, RAB33B, RABGGTB, UBL5, RAB12, CHMP2A, NT5C3A, RPL39, USP24, ACOT13, COL2A1, MRPL4, MRPL11, H1-0, PTGFRN, ITGA6, KRT18, ATP5MF, PRSS3, LIMS1, COX7A2, NELFCD, SF3B6, NDUFB1, RBM26, HLA-A, CD109, TBK1, CAV2, GSTZ1, MRPS30, ABCB10, EIF4E2, CLPB, CD151, COG3, LIMD1, SCAMP4, SPPL2A, PLCD3, TUBB2A, MXRA7, PIGT, ARMC6, TRAM1, ABRACL, DBR1, DDX10, H3-3A, HSPB7, MRRF, MT-CO1, SRP19, NEGR1, COL15A1, LSM7, ACE, RAPGEF2, MXRA5, HMGN1

Column: jciinsight-9-178645-s132.xlsx-Sup_Fig_3K-civname
Genes (19): SCO1, COX6A1, COX4I1, COX16, COX20, COX6C, COX7A2L, MT-CO1, COA4, SMIM20, COX7A2, COX5B, COX5A, COX6B1, COXFA4, COA6, MT-CO2, SCO2, COX17

Column: jciinsight-9-178645-s132.xlsx-Sup_Fig_4-Protein
Genes (28): ACTA1, MDH2, H1-1, VDAC2, GLUD1, CS, GAPDH, NDUFB8, MTHFD2, COX4I1, TUBB, IDH1, ATP5F1A, ACTA2, UQCRC2, MTHFD1L, PARP1, H1-5, VDAC1, TFAM, H2AC1, H1-4, H2AZ1, H1-10, H2BC11, SDHB, VDAC3, H1-0
